Paper: PMC8508938
Source: Rummagene, which extracts columns of genes from supplementary tables. Genes are given as human symbols even where the study used another organism, and not in the table's order.

Column: ijms-22-10397.nxml--Gene
Caption: Powerup Sybr Master Mix (Applied Biosystem, Waltham, MA, USA) with the primers listed in **Table 2**  List of primers and their sequencesEFNB2KCNA3CDH6ABCA7KLF2ACSM4MMP1MMP2MMP3MMP8MMP9MMP12MMP13MMP16NFATc1CTSKACP5GAPDH
Genes (17): ABCA7 ACP5 ACSM4 CDH6 CTSK EFNB2 GAPDH KCNA3 KLF2 MMP1 MMP12 MMP13 MMP16 MMP2 MMP3 MMP8 MMP9
